Gene lists read by software from the paper's tables and supplementary files (Rummagene). Names were converted to human gene symbols, whatever the organism studied; row order is not kept.

Genes (636): AASS, ABCB10, ABCB6, ABCC1, ABCD3, ABLIM1, ACAA2, ACACA, ACADS, ACADSB, ACADVL, ACAT1, ACHE, ACLY, ACO1, ACO2, ACOX1, ACP2, ACTA1, ACTB, ACTN1, ACTR10, ACTR2, ADA, ADD1, ADRM1, AFG3L2, AIFM1, AK1, AK2, AK3, ALDH2, ALDH3B1, ALDH5A1, ALDH6A1, AMPH, AMT, ANKH, ANXA11, ANXA6, ANXA7, AP1B1, AP2M1, APMAP, ARCN1, ARF1, ARF4, ARL1, ARL8B, ASPH, ATIC, ATL2, ATP1A3, ATP1B2, ATP2A1, ATP5F1A, ATP5F1B, ATP5F1C, ATP5F1D, ATP5MG, ATP5PB, ATP5PD, ATP5PO, ATP6V0A1, ATP6V0A4, ATP6V0C, ATP6V0D1, ATP6V1A, ATP6V1B2, ATP6V1C1, ATP6V1D, ATP6V1E1, ATP6V1H, ATPAF1, BANF1, BCKDHB, BMAL1, BOLA1, BRWD3, BSG, BTAF1, CAD, CALR, CALU, CAPN9, CAPZA1, CASP7, CAT, CBX5, CCT2, CCT3, CCT6A, CCT7, CD81, CD82, CDC42, CDIPT, CDS1, CHAF1B, CHMP4B, CHMP6, CISD2, CLTA, CLTC, CMPK1, CNBP, CNIH1, CNN3, CNNM4, CNTN3, COA7, COL15A1, COL4A5, COQ9, CORO1C, CORT, COX5A, COX6A1, COX6B1, CPT1A, CPVL, CREG1, CRKL, CRYAB, CS, CSNK2A1, CSRP1, CTSB, CTSD, CTSF, CUBN, CYB5A, CYBRD1, CYC1, CYP3A7, DAD1, DARS1, DBI, DCK, DCTN1, DDOST, DHDH, DHODH, DLAT, DLL1, DNAJA4, DNAJC19, DNM1, DPP3, DYNC1H1, DYNLL1, ECHS1, ECSIT, EEF1A1, EEF1B2, EEF1D, EEF1G, EEF2, EHD1, EIF2S1, EIF3CL, EIF3D, EIF3E, EIF3H, EIF3I, EIF4A2, EIF4E, EIF4E1B, EIF5A2, ELAC2, ELOB, ELOVL7, EMC4, EMC6, EMC8, ENO2, ENTPD5, EPHX1, ERO1A, ERP44, ETF1, ETFA, EXOC2, FASN, FASTKD4, FAU, FBL, FBP1, FBP2, FDX1, FECH, FERMT2, FH, FHL2, FHOD3, FKBP14, FKBP2, FLOT1, FLOT2, GABARAPL1, GAL, GALK2, GANAB, GAPDH, GAR1, GBE1, GCDH, GCSH, GDI1, GGACT, GLB1L, GLUD1, GLYR1, GNAO1, GNAQ, GNB1, GNS, GORASP2, GOT2, GPD2, GPI, GPX4, GRPEL1, GSN, GSR, GSTO1, GYG1, GYS1, H1-4, H2AZ2, H2BC17, H3-3A, H4C6, HACL1, HADHA, HADHB, HAO1, HDLBP, HIBADH, HIBCH, HIP1, HNRNPAB, HNRNPM, HNRNPR, HNRNPUL1, HSD17B10, HSD17B8, HSP90AB1, HSP90B1, HSPA4, HSPA5, HSPA8, HSPA9, HSPD1, HSPE1, HYOU1, IDH1, IDH3A, IDH3B, ILK, IMPA1, INTU, IPO5, ITGA7, ITGB1, ITSN1, KIF5B, KIRREL3, KRAS, KRTCAP2, LAMA5, LAMB2, LAMC1, LDB2, LDHA, LETM1, LMNB1, LMNB2, LONP1, LRPPRC, LSP1, LYPLA2, MACF1, MAN2B1, MANF, MAP4, MCCC2, MDH1, ME1, ME3, MECR, MED9, MEMO1, MESD, METAP1D, METAP2, MFSD1, MGST1, MIMS1, MIX23, MMGT1, MPDU1, MRAS, MRPL10, MRPL12, MRPL17, MRPL18, MRPL20, MRPL23, MRPL24, MRPL38, MRPL43, MRPL44, MRPL9, MRPS10, MRPS14, MRPS18B, MRPS18C, MRPS21, MRPS23, MRPS25, MRPS30, MRPS35, MRPS5, MRPS7, MT-ND3, MTCH2, MTFP1, MTHFD1, MTTP, MYH10, MYH7, MYL2, MYL6, MYL6B, MYL9, MYO1D, MYO6, NAA10, NACA, NAGA, NAGLU, NAV2, NDC80, NDUFA10, NDUFA12, NDUFA5, NDUFA6, NDUFB10, NDUFB5, NDUFS1, NDUFS8, NDUFV2, NFKBIA, NFU1, NIF3L1, NIPSNAP2, NME1-NME2, NOP56, NPC2, NPEPL1, NRCAM, NSF, NSFL1C, NT5C2, NUDT14, NUP62, OAT, OPA1, OXCT1, P4HB, PA2G4, PABPC1, PAFAH1B1, PAICS, PARVB, PC, PCSK2, PDHA1, PDIA3, PDIA5, PDIA6, PDP1, PDXK, PFKP, PGAM1, PGD, PHB1, PHKB, PIN1, PIN4, PITPNA, PITRM1, PKM, PLA2G15, PLSCR1, POLD1, POR, POSTN, PPAT, PPIL1, PPL, PPOX, PPP1CC, PPP2CB, PPT1, PPT2, PRDX2, PRDX3, PRDX4, PRMT1, PRODH, PSAP, PSMA2, PSMA3, PSMA4, PSMA5, PSMA6, PSMA8, PSMB1, PSMB2, PSMB3, PSMB5, PSMB6, PSMD1, PSMD12, PSMD13, PSMD2, PSMD3, PSMD7, PSMD8, PSME3, PTN, PTP4A1, PTRH2, PUDP, PXMP2, PXN, PYCR3, QDPR, RAB10, RAB11A, RAB18, RAB1A, RAB2A, RAB4B, RAB5C, RAB7A, RAC3, RACK1, RAE1, RALA, RAN, RAP2B, RBBP4, RDH13, REEP5, RGN, RHO, RIDA, RNASET2, RPL10, RPL10A, RPL11, RPL13A, RPL14, RPL18, RPL19, RPL22, RPL23, RPL23A, RPL24, RPL26, RPL27, RPL27A, RPL28, RPL3, RPL30, RPL32, RPL34, RPL35A, RPL37, RPL37A, RPL38, RPL4, RPL5, RPL6, RPL8, RPL9, RPLP0, RPLP1, RPLP2, RPS10, RPS11, RPS13, RPS14, RPS15, RPS15A, RPS16, RPS17, RPS18, RPS2, RPS20, RPS23, RPS24, RPS26, RPS27, RPS27A, RPS29, RPS3, RPS3A, RPS4X, RPS5, RPS6, RPS8, RPSA, RRBP1, RSU1, RYR2, SACM1L, SAR1B, SCARB1, SCCPDH, SCD5, SCFD1, SCO1, SDF2, SDHA, SDHB, SDHC, SEC11C, SEC13, SEC22B, SEC61A2, SEC61B, SEC62, SERBP1, SERPINI1, SF3B1, SFXN1, SGPL1, SHMT1, SLC13A2, SLC1A3, SLC25A1, SLC25A10, SLC25A12, SLC25A20, SLC25A21, SLC25A25, SLC25A30, SLC25A4, SLC27A4, SLC35B1, SLC46A1, SMC3, SNAP25, SNRNP200, SNRPB, SNRPE, SNU13, SNX6, SOD2, SORD, SP1, SPAST, SPCS2, SPCS3, SPN, SPNS1, SQOR, SRP19, SRP72, SRPRA, SRSF1, SRSF6, SSBP1, SSR2, SSR3, SSR4, STT3B, SUCLG1, SUMO3, SYN2, TAGLN3, TALDO1, TECR, TF, TFAM, TFB1M, TIMM44, TIMM9, TINAGL1, TKTL2, TMED10, TMED2, TMEM214, TMEM33, TMEM35A, TNC, TNNT3, TOMM20, TOMM22, TOMM40, TOP2A, TPP2, TPT1, TRAM1, TRAP1, TREH, TSN, TUB, TUBB, TUFM, TXN, UBE2K, UBE2N, UBE2V1, UBXN4, UGP2, UGT2B4, UPF2, UQCRB, UQCRC2, UQCRFS1, UQCRQ, USE1, VAMP2, VAPB, VCP, VDAC2, VPS13A, VPS35, WDR1, YBX1, YWHAZ
Column: pone.0018497.s001.xlsx-Human_Homologues-Homologene_2
Caption: of 1228 proteins clusters, identified by 5169 unique peptide matches from 29862 assigned spectra (**Tables S1**)  Proteins & Peptides Panel 1: Read Me covers caveats associated with using these table(s) Panel 2: List of 1228 protein clusters, with identification probability and other buttressing peptide information. Panel 3: List of all peptides identified and associated with given protein isoform or protein cluster. Panel 4: List of all unique (non-redundant) peptides identified in this study. Panel 5: List of human homologues of identified Drosophila protein clusters. Homologues were found using batch searches of Homologene and Ensemble Compara databases. Panel 6: Distribution of spectra among the 4 technical replicates associated with the identified proteins.(XLSX)  Click here for additional data file

Genes (652): AASS, ABCB10, ABCB6, ABCD3, ABCG4, ABHD16B, ABLIM1, ACAA2, ACACB, ACAD9, ACADM, ACADS, ACADSB, ACAT1, ACLY, ACO2, ACOT9, ACOX1, ACOX3, ACP4, ACP7, ACSL5, ACTA1, ACTBL2, ACTR10, ADA2, ADD3, ADRM1, AFG3L2, AGA, AGPAT4, AGTRAP, AIFM1, AIFM3, AK1, AK2, AK4, AKR1A1, ALDH18A1, ALDH2, ALDH3B1, ALDH4A1, ALDH5A1, ALDH6A1, ALDH7A1, ALDOB, AMN, AMT, ANGPTL1, ANXA13, AP2A1, AP2B1, AP2M1, APOOL, ARCN1, ARF1, ARF5, ARL1, ARL6IP5, ARL8A, ARRDC1, ATIC, ATL3, ATP1A4, ATP1B1, ATP2A2, ATP5F1A, ATP5F1B, ATP5F1C, ATP5F1D, ATP5MG, ATP5PB, ATP5PD, ATP5PF, ATP6AP1, ATP6V0A2, ATP6V0C, ATP6V0D1, ATP6V0E1, ATP6V1A, ATP6V1B1, ATP6V1C1, ATP6V1D, ATP6V1H, ATPAF1, AVIL, BANF1, BBS1, BCAP31, BCKDHB, BIN1, BNIP1, BOLA1, BPHL, BTF3L4, C1QBP, CABP1, CACFD1, CACNA2D3, CAP1, CAPN9, CAPZA1, CAT, CBR3, CCT2, CCT3, CCT4, CCT6B, CCT7, CD81, CDC42, CDIPT, CDS1, CHCHD3, CHDH, CHMP4C, CHMP6, CHPT1, CISD2, CKM, CLPX, CLTB, CLTCL1, CLUH, CMPK1, CNBP, CNIH3, CNNM1, CNPY1, COA7, COL15A1, COPS8, COQ3, COQ6, COQ9, CORO1C, COX4I1, COX5A, COX5B, COX6A1, COX6B2, COX6C, COXFA4L2, CPT1C, CPT2, CPVL, CRABP2, CREG1, CRHBP, CRYAB, CRYL1, CS, CSNK2A2, CSRP1, CTSB, CTSF, CYB561, CYB5B, CYC1, CYGB, D2HGDH, DAD1, DARS1, DBT, DCXR, DDO, DENR, DHDH, DHODH, DHRS4L2, DHTKD1, DLAT, DLD, DLST, DNAJA4, DNAJB11, DNAJC11, DNAJC19, DPM1, DPM3, DYNC1H1, DYNLL1, ECH1, ECHDC3, ECHS1, ECI1, ECI2, ECSIT, EEF1D, EEF2, EHD2, EIF2S1, EIF3C, EIF3D, EIF3E, EIF3H, EIF3I, EIF3K, EIF3L, EIF4A2, EIF4E1B, EIF5A2, ELAC2, ELOVL1, EMC2, EMC8, ENTPD5, EPB42, EPHX1, ERMP1, ERO1B, ERP44, ETF1, ETFA, ETFB, ETFDH, ETFRF1, EXOC2, FAAH2, FAHD1, FAHD2B, FAM162B, FAR2, FASN, FAXC, FBL, FBP1, FDX1, FECH, FERMT3, FH, FHOD1, FKBP10, FKBP1C, FKBP7, FKBP8, FLOT1, FLOT2, FUCA2, FUNDC2, GABARAP, GALK2, GALM, GANAB, GAR1, GBE1, GCAT, GCDH, GCSH, GDI1, GGACT, GHITM, GK2, GLA, GLB1L, GLDC, GLUD2, GLUL, GLYR1, GNAO1, GNAQ, GNB4, GNG4, GNS, GORASP2, GOT1, GOT2, GPD1, GPD2, GPI, GPT, GRB2, GRPEL2, GSTO2, GUCA1B, GYS1, H1-8, H2AZ1, H3-3B, HABP4, HACD2, HACL1, HADHA, HADHB, HAGHL, HAO2, HDHD3, HDLBP, HEXA, HIBADH, HIBCH, HIGD2A, HINT1, HPGDS, HSD17B10, HSD17B3, HSD17B4, HSD17B8, HSDL1, HSDL2, HSP90B1, HSPA4L, HSPA5, HSPA9, HSPB8, HSPD1, HYOU1, IDH1, IDH3A, IDH3B, IDH3G, IER3IP1, IMMT, IMP4, IMPA1, IREB2, ISOC2, ITGA6, IVD, JAGN1, KIF5C, KRTCAP2, KYAT3, L2HGDH, LAMC1, LAMTOR4, LAP3, LDAH, LDHB, LENG1, LEPROT, LETM2, LONP1, LRPPRC, LYPLA1, LYZ, MAGT1, MALL, MAN2B1, MANF, MCCC1, MCCC2, MDH1B, MDH2, ME1, MECR, MED9, MEMO1, MESD, METAP1D, METAP2, MFSD1, MIMS1, MINPP1, MIX23, MOB4, MPC2, MPDU1, MRPL10, MRPL17, MRPL18, MRPL23, MRPL24, MRPL30, MRPL38, MRPL41, MRPL42, MRPL43, MRPL44, MRPL50, MRPL58, MRPL9, MRPS10, MRPS11, MRPS14, MRPS15, MRPS18A, MRPS18B, MRPS18C, MRPS23, MRPS25, MRPS27, MRPS30, MRPS34, MRPS35, MRPS5, MRPS7, MRRF, MTARC2, MTCH1, MTHFD1, MTHFSD, MTIF3, MTNAP1, MTTP, MYL1, MYL2, MYO6, NAA10, NAGLU, NAPA, NCAM1, NDC80, NDUFA10, NDUFA12, NDUFA6, NDUFA8, NDUFA9, NDUFAB1, NDUFB10, NDUFB11, NDUFB3, NDUFB4, NDUFB5, NDUFB7, NDUFB8, NDUFB9, NDUFS1, NDUFS2, NDUFS3, NDUFS4, NDUFS6, NDUFS7, NDUFS8, NDUFV1, NFU1, NID1, NIF3L1, NIPSNAP2, NME1-NME2, NOMO3, NOP56, NPC2, NPHS2, NPLOC4, NPTN, NRAS, NSF, NT5C2, NT5DC3, NUDT14, OAT, ODR4, OPA1, OSBPL8, OXCT2, P4HB, PA2G4, PAFAH1B1, PAICS, PARVB, PC, PCK1, PCSK2, PDCD10, PDHA2, PDHB, PDIA3, PDIA5, PDIA6, PDP2, PDXK, PEF1, PFKM, PFN4, PGAM1, PGD, PGGHG, PGK2, PGRMC2, PHB1, PHGDH, PHKB, PICALM, PIN1, PIN4, PITPNB, PITRM1, PKLR, PLA2G15, PLD5, PLIN1, PLSCR1, PMPCA, PMPCB, POLD1, POLDIP2, POR, POSTN, PPA2, PPAT, PPOX, PPP1CC, PPP1R9B, PPP2CA, PPT1, PRDX1, PRDX3, PRDX4, PRDX5, PRDX6, PREP, PRKCSH, PRMT1, PRPS1, PSAP, PSMA1, PSMA2, PSMA3, PSMA4, PSMA5, PSMA6, PSMA7, PSMB1, PSMB2, PSMB8, PSMC5, PSMD1, PSMD12, PSMD13, PSMD2, PSMD3, PSMD7, PSMD8, PSME3, PSMG2, PTGES, PTP4A1, PTRH2, PXN, PYCR2, PYGM, QDPR, RAB10, RAB11A, RAB1B, RAB2A, RAB4A, RAB5B, RAC3, RACK1, RAE1, RALB, RAN, RAP1A, RAP2B, RBBP4, RBM46, RCN3, RDH13, REEP5, REN, RER1, RGN, RHOC, RIDA, RNASET2, ROMO1, RPL10, RPL10A, RPL11, RPL13, RPL13A, RPL18, RPL18A, RPL19, RPL22L1, RPL23, RPL26L1, RPL27, RPL28, RPL3, RPL30, RPL31, RPL34, RPL35A, RPL36, RPL37, RPL37A, RPL38, RPL4, RPL5, RPL6, RPL7A, RPL8, RPLP0, RPLP2, RPN1, RPN2, RPS10, RPS11, RPS12, RPS13, RPS14, RPS15A, RPS16, RPS20, RPS23, RPS24, RPS25, RPS27, RPS27A, RPS29, RPS3, RPS5, RPS8, RPS9, RRAS, RSU1, RTN2, SACM1L, SARS1, SCP2D1, SDR39U1, SEC11A, SF3B1, SFXN3, SKP1, SLC25A19, SLC2A6, SLC35F6, SLC36A4, SNRNP200, SNU13, SPACA3, SRP72, SRPRA, SRSF2, SUMO2, TALDO1, TCIRG1, TECR, THEM6, TIMCC, TIMM10B, TIMM21, TMEM192, TMEM208, TMEM223, TMEM256, TMEM50A, TMEM91, TPPP3, TRAPPC3L, TRRAP, UBE2K, UBE2N, UGT1A6, UQCC4, VAMP7, YBX1, YWHAZ
Column: pone.0018497.s001.xlsx-Human_Homologues-Ensemble_Compara

Genes (669): AASS, ABCB10, ABCB6, ABCD3, ABCG4, ABHD16B, ABLIM1, ACAA2, ACACB, ACAD9, ACADM, ACADS, ACADSB, ACAT1, ACLY, ACO2, ACOT9, ACOX1, ACOX3, ACP4, ACSL5, ACTA1, ACTBL2, ACTR10, ADA2, ADD3, ADRM1, AFG3L2, AGA, AGPAT4, AGTRAP, AIFM1, AIFM3, AK1, AK2, AKR1A1, ALDH18A1, ALDH2, ALDH3B1, ALDH4A1, ALDH5A1, ALDH6A1, ALDH7A1, ALDOB, AMN, AMT, ANGPTL1, ANXA13, AP2A1, AP2B1, AP2M1, APOOL, ARCN1, ARF1, ARF5, ARL1, ARL6IP5, ARL8A, ARRDC1, ATIC, ATL3, ATP1A4, ATP1B1, ATP2A2, ATP5F1A, ATP5F1B, ATP5F1C, ATP5F1D, ATP5MG, ATP5PB, ATP5PD, ATP5PF, ATP5PO, ATP6AP1, ATP6V0A2, ATP6V0C, ATP6V0D1, ATP6V0E1, ATP6V1A, ATP6V1B1, ATP6V1C1, ATP6V1D, ATP6V1E2, ATP6V1H, ATPAF1, AVIL, BANF1, BBS1, BCAP31, BCKDHA, BCKDHB, BIN1, BNIP1, BOLA1, BPHL, BTF3L4, C1QBP, CABP1, CACFD1, CACNA2D3, CALR3, CAP1, CAPN9, CAPZA1, CAT, CBR3, CCT2, CCT3, CCT4, CCT6B, CCT7, CD81, CDC42, CDIPT, CDS1, CHCHD3, CHDH, CHMP4C, CHMP6, CHPT1, CISD2, CKM, CLPX, CLTB, CLTCL1, CMPK1, CNBP, CNIH3, CNNM1, CNPY1, COA7, COL15A1, COPS8, COQ3, COQ6, COQ9, CORO1C, COX4I1, COX5A, COX5B, COX6A1, COX6B2, COX6C, COXFA4L2, CPT1C, CPT2, CPVL, CRABP2, CREG1, CRHBP, CRYAB, CRYL1, CS, CSNK2A2, CSRP1, CTSB, CTSF, CYB561, CYB5B, CYC1, CYGB, D2HGDH, DAD1, DARS1, DBT, DCXR, DDO, DDOST, DENR, DHDH, DHODH, DHRS4L2, DHTKD1, DLAT, DLD, DLST, DNAJA4, DNAJB11, DNAJC11, DNAJC19, DPM1, DPM3, DYNC1H1, DYNLL1, ECH1, ECHDC3, ECHS1, ECI1, ECI2, ECSIT, EEF1D, EEF1G, EEF2, EHD2, EIF2S1, EIF3C, EIF3D, EIF3E, EIF3H, EIF3I, EIF3K, EIF3L, EIF4A2, EIF4E1B, EIF5A2, ELAC2, ELOVL1, EMC2, EMC8, ENTPD5, EPB42, EPHX1, ERMP1, ERO1B, ERP44, ETF1, ETFA, ETFB, ETFDH, ETFRF1, EXOC2, FAAH2, FAHD1, FAHD2B, FAM162B, FAR2, FASN, FAXC, FBL, FBP1, FDX1, FECH, FERMT3, FH, FHOD1, FKBP10, FKBP1C, FKBP7, FKBP8, FLOT1, FLOT2, FUCA2, FUNDC2, GABARAP, GALK2, GALM, GANAB, GAR1, GBE1, GCAT, GCDH, GCSH, GDI1, GGACT, GHITM, GK2, GLA, GLB1L, GLDC, GLUD2, GLUL, GLYR1, GNAO1, GNAQ, GNB4, GNG4, GNS, GORASP2, GOT1, GOT2, GPD1, GPD2, GPI, GPT, GRB2, GRPEL2, GSTO2, GSTT1, GUCA1B, GYS1, H1-8, H2AZ1, H3-3B, H4C7, HABP4, HACD2, HACL1, HADHA, HADHB, HAGHL, HAO2, HDHD3, HDLBP, HEXA, HIBADH, HIBCH, HIGD2A, HINT1, HSD17B10, HSD17B3, HSD17B4, HSD17B8, HSDL1, HSDL2, HSP90B1, HSPA4L, HSPA5, HSPA9, HSPB8, HSPD1, HYOU1, IDH1, IDH3A, IDH3B, IDH3G, IER3IP1, IMMT, IMP4, IMPA1, IREB2, ISOC2, ITGA6, IVD, JAGN1, KIF5C, KRTCAP2, KYAT3, L2HGDH, LAMC1, LAMTOR4, LAP3, LDAH, LDHB, LENG1, LEPROT, LETM2, LONP1, LRPPRC, LYPLA1, LYZ, MAGT1, MALL, MAN2B1, MANF, MCCC1, MCCC2, MDH1B, MDH2, ME1, MECR, MED9, MEMO1, MESD, METAP1D, METAP2, MFSD1, MIMS1, MINPP1, MIX23, MOB4, MPC2, MPDU1, MRPL10, MRPL12, MRPL17, MRPL18, MRPL20, MRPL23, MRPL24, MRPL30, MRPL38, MRPL41, MRPL42, MRPL43, MRPL44, MRPL50, MRPL58, MRPL9, MRPS10, MRPS11, MRPS14, MRPS15, MRPS18A, MRPS18B, MRPS18C, MRPS23, MRPS25, MRPS27, MRPS30, MRPS34, MRPS35, MRPS5, MRPS7, MRRF, MT-CO2, MT-CYB, MT-ND3, MTARC2, MTCH1, MTFP1, MTHFD1, MTHFSD, MTIF3, MTNAP1, MTTP, MYL1, MYL2, MYO6, NAA10, NACA2, NAGLU, NAPA, NCAM1, NDC80, NDUFA10, NDUFA11, NDUFA12, NDUFA13, NDUFA6, NDUFA7, NDUFA8, NDUFA9, NDUFAB1, NDUFB10, NDUFB11, NDUFB3, NDUFB4, NDUFB5, NDUFB7, NDUFB8, NDUFB9, NDUFS1, NDUFS2, NDUFS3, NDUFS4, NDUFS6, NDUFS7, NDUFS8, NDUFV1, NFS1, NFU1, NID1, NIF3L1, NIPSNAP2, NME1-NME2, NOMO3, NOP56, NPC2, NPEPL1, NPHS2, NPLOC4, NPTN, NRAS, NSF, NT5C2, NT5DC3, NUDT14, OAT, ODR4, OPA1, OSBPL8, OXCT2, P4HB, PA2G4, PAFAH1B1, PAICS, PARVB, PC, PCK1, PCSK2, PDCD10, PDHA2, PDHB, PDIA3, PDIA5, PDIA6, PDP2, PDXK, PEF1, PFKM, PFN4, PGAM1, PGD, PGGHG, PGK2, PGRMC2, PHB1, PHGDH, PHKB, PICALM, PIN1, PIN4, PITPNB, PITRM1, PKLR, PLA2G15, PLD5, PLIN1, PLSCR1, PMPCA, PMPCB, POLD1, POLDIP2, POR, POSTN, PPA2, PPAT, PPOX, PPP1CC, PPP1R9B, PPP2CA, PPT1, PPT2, PRDX1, PRDX3, PRDX4, PRDX5, PRDX6, PREP, PRKCSH, PRMT1, PRPS1, PSAP, PSMA1, PSMA2, PSMA3, PSMA4, PSMA5, PSMA6, PSMA7, PSMB1, PSMB2, PSMB3, PSMB8, PSMB9, PSMC5, PSMD1, PSMD12, PSMD13, PSMD2, PSMD3, PSMD7, PSMD8, PSME3, PSMG2, PTGES, PTP4A1, PTRH2, PXMP2, PXN, PYCR2, PYGM, QDPR, RAB10, RAB11A, RAB1B, RAB2A, RAB4A, RAB5B, RAC3, RACK1, RAE1, RALB, RAN, RAP1A, RAP2B, RBBP4, RBM46, RCN3, RDH13, REEP5, REN, RER1, RGN, RHOC, RIDA, RNASET2, ROMO1, RPL10, RPL10A, RPL11, RPL13, RPL13A, RPL17, RPL18, RPL18A, RPL19, RPL22L1, RPL23, RPL26L1, RPL27, RPL28, RPL3, RPL30, RPL31, RPL34, RPL35A, RPL36, RPL37, RPL37A, RPL38, RPL4, RPL5, RPL6, RPL7A, RPL8, RPLP0, RPLP2, RPN1, RPN2, RPS10, RPS11, RPS12, RPS13, RPS14, RPS15A, RPS16, RPS18, RPS20, RPS23, RPS24, RPS25, RPS27, RPS27A, RPS29, RPS3, RPS5, RPS8, RPS9, RRAS, RSU1, RTN2, SACM1L, SCO2, SCP2D1, SDR39U1, SF3B1, SFXN3, SKP1, SLC25A19, SLC2A6, SLC35F6, SLC36A4, SNRNP200, SNU13, SPACA3, SRP72, SRPRA, SRSF2, TALDO1, TCIRG1, TECR, THEM6, TIMCC, TIMM10B, TIMM21, TMEM192, TMEM208, TMEM256, TMEM50A, TPPP3, TRAPPC3L, TRRAP, UBE2K, UBE2N, UGT1A8, VAMP7, YBX1, YWHAZ
Column: pone.0018497.s001.xlsx-Human_Homologues-Ensemble_Compara_2

Paper: PMC3081823
